Gene lists read by software from the paper's tables and supplementary files (Rummagene). Names were converted to human gene symbols, whatever the organism studied; row order is not kept.

Genes (173): ADARB1, AEBP1, AGO2, AGPAT2, AGPAT3, AK3, AK7, AKAP17A, APH1B, ARHGEF17, ARRDC1, ASPG, ATP23, BCL3, CACNA1B, CASP3, CCM2, CD209, CD7, CFD, CHST14, CHTF18, CLN6, CLSTN3, COX6B2, CRACDL, CST3, CTDSPL, CTTN, DCHS1, DENND6B, DIABLO, DIP2A, DIRAS1, DNMT3L, DPH7, ECHS1, ECI2, EDF1, EHMT1, EPS8L1, EXOC2, FAH, FANCE, FIZ1, FKRP, FN3K, FUZ, GAREM2, GARNL3, GAS6, GATD1, GET4, GPIHBP1, GRTP1, GZMM, HCN2, HELZ2, IL11, IL36R, IMPA2, ITIH5, KCNC3, KCNJ5, KCNN4, KCNQ2, KIF13B, KIF22, KIFC2, KLHL21, KLK14, KREMEN1, LAPTM5, LCN15, LCN9, LHFPL4, LMF2, LMTK1, LRRFIP1, LSM7, MAP2K2, MAP3K21, MAPK3, MIER2, MMGT1, MRPL28, MRPL33, MSLN, MYL5, MYO10, NFATC1, NIBAN2, NOP14, NOVA2, NPHP3, NRBP2, NUDT1, ONECUT2, P2RX2, PCGF2, PCGF3, PER3, PHF10, PHF23, PHRF1, PIH1D1, PITPNA, PIWIL1, PKMYT1, PLD4, PLEKHN1, PNPLA7, POFUT2, POLD1, PPP2R5C, PRKAR1B, RAD21L1, RALGPS1, REEP6, RHBDF1, RNF212, RRAS2, RRP1, RUBCN, SARDH, SEC14L1, SEZ6L2, SHROOM2, SIK1, SLC25A11, SLC43A2, SLC66A2, SMIM1, SPATA33, SPMAP2, SPRYD3, SSBP2, SSBP4, STRBP, STX1B, STX2, SYNDIG1, SYNGR4, TACC3, TAF4, TAS1R3, TBX10, TDRP, TMEM190, TNFRSF14, TNIP2, TRABD2B, TRIM17, TRPM2, TSPYL2, TTC34, TTC7B, TTLL10, TTLL12, UBASH3A, UBIAD1, UNC93A, UPF3A, VKORC1L1, WDR45B, ZBED1, ZBTB7B, ZMYM3, ZNF467, ZNF77, ZNF778, ZNF787, ZSCAN22
Column: 12864_2026_13154_MOESM3_ESM.xlsx-Macaca_mulatta-1st_Gene_Name

Genes (18): AHNAK2, CCDC27, CDK10, DBH, GARIN5B, MRPL41, NCAPH2, NSMF, NUDT8, PGAP6, PHF13, PLXNB2, SLC22A31, SLC49A3, SNX8, SPIB, STRN4, VAMP3
Column: 12864_2026_13154_MOESM3_ESM.xlsx-Macaca_mulatta-2nd_Gene_Name

Genes (251): AAAS, ABCA5, ACP5, ACSBG2, ACTN4, ACVR1B, ADAMTS4, ADCY6, AHCYL2, AKT2, AMHR2, AP1B1, AP2S1, ARF5, ARHGEF2, ASB8, BCKDHA, BIN3, BLOC1S1, CAD, CAMK2B, CAPG, CARNS1, CCDC9, CDC37, CEP170B, CERCAM, CFAP126, CHD4, CIB1, CNGA4, COLGALT1, COMMD3, CORO6, CPLX2, CPNE5, CPSF1, CPXM1, CRELD1, CRX, DAXX, DCAF15, DCST2, DCTN2, DDX23, DECR2, DHX34, DLX3, DMTN, DNAJC22, DNAJC5, DNMT1, DOT1L, DPYSL5, DYSF, E2F4, EGR3, EIF3G, ELAVL1, EPHA2, EPPK1, ERC1, FBXL12, FBXL16, FBXO46, FDX2, FERMT3, FKRP, FLRT1, FOXRED1, FXR1, G6PC3, GATAD2A, GATAD2B, GDF11, GJC3, GLIS2, GMEB2, GPR61, GRIK4, GRN, GSS, GSTM2, GTF2A1, GTF2IRD1, H3-3A, HES2, HGH1, HIPK2, HK2, HNRNPUL1, HSF1, IER5L, IGSF9, INTS3, ITGA2B, ITGA3, ITGA5, JUND, KANSL1, KANSL2, KAT8, KCNH6, KCNQ3, KSR2, LCK, LETMD1, LRFN1, LVRN, LZTS2, MAP1S, MAP3K12, MAP4K1, MAPK8IP1, MAST1, MBD2, MCOLN1, METTL3, MEX3A, MINDY1, MLLT11, MPND, MPZ, MRPL9, NAPRT, NCAN, NCBP3, NEDD8, NEUROD4, NFIC, NHERF2, NKTR, NOP53, NOS3, NR4A1, NUFIP2, NUMA1, NUMB, NUP98, OLFM2, ORM1, OSBP, P2RX3, PATL1, PCBP2, PCK2, PDE1B, PEA15, PEX11B, PIP4K2C, PLCD3, PLD3, PLEKHB1, PLEKHJ1, PLPPR3, PMVK, PNPLA6, POLDIP2, PPAN, PPARD, PPP6R2, PRMT5, PRPH, PRRG3, PSMD8, PSME1, PTCH1, PURG, R3HCC1, RARG, RAVER1, RBM8A, RBMS2, RDH8, RDM1, RGL2, RHOG, RND1, RNF126, RNF24, RTKN, RUNDC3A, RYR1, S1PR2, SCARF2, SCN5A, SDHAF2, SEC22C, SEMA6C, SETD6, SGCA, SH2B2, SHISA4, SHKBP1, SIPA1, SLC12A5, SLC16A2, SLC20A1, SLC22A31, SLC35D1, SLC38A10, SLC39A3, SLC43A2, SLC4A1, SLC8A2, SLC9A1, SLITRK5, SMUG1, SNRPD2, SNX17, SORBS3, SPTBN2, SSH3, ST3GAL2, STAC3, STARD10, STIP1, STX10, SUOX, SV2A, SYT7, TAMALIN, TAP1, TARBP2, TBKBP1, TCF4, TECR, TGFB1, TIGD5, TLK2, TMEM106C, TMEM132A, TMEM240, TMEM243, TMEM98, TRAPPC5, TRIM8, TRNP1, TRPV4, UBAP2L, UBE2M, UROS, USF1, VSX1, WDR90, WNT1, ZBTB37, ZBTB7A, ZBTB7B, ZMIZ2, ZNF516
Column: 12864_2026_13154_MOESM3_ESM.xlsx-Gallus_gallus-1st_Gene_Name

Genes (88): ACBD4, ADD2, AMHR2, ANKRD11, ANKRD13D, AP3D1, ARHGAP30, ATG101, BAZ2A, BCKDHA, CASQ1, CC2D1A, CCDC97, CCKBR, CFD, CLU, CPLANE2, CYP4F11, DNMT1, EIF3G, EIF3K, ELMO3, ELOF1, EPS8L3, EXOSC5, FAAP100, FCHO1, FKRP, FLRT1, GATAD2B, GCC1, GDPGP1, GLTP, HSPG2, INAVA, INTS3, ITGA7, KIF5A, KPTN, KRT18, LIX1L, LOXL1, LRRC51, LTAP1, MAP3K12, MCOLN1, MRI1, NCKAP1L, NDUFV1, NFIX, NT5DC4, OPA3, PBXIP1, PCBP2, PCP4L1, PGAP2, PPAN, PPIA, PPIL1, PPP1CA, PPP1R9B, R3HDM2, RDH8, RFC5, RIPPLY1, RTKN, S1PR2, SLC8A2, SPTBN2, SSH2, SSR2, SSRP1, STRIP2, STRN4, TAP2, TMEM98, TRAPPC5, TRPT1, TYK2, TYMP, UBL5, VMA12, VSIG8, WDTC1, YIF1B, YKT6, ZBTB22, ZNF385A
Column: 12864_2026_13154_MOESM3_ESM.xlsx-Gallus_gallus-2nd_Gene_Name

Genes (18): CABP2, COPZ1, DMAC2, EHD2, EVI5L, F11R, FBXO42, GSTM3, KDM2A, LAMTOR1, NR1I3, PIAS3, PIN1, PLEKHM1, RYR1, TGFB1, VASP, YJU2B
Column: 12864_2026_13154_MOESM3_ESM.xlsx-Gallus_gallus-3rd_Gene_Name

Genes (145): AGPAT3, ARRDC1, ASMTL, ASPG, BAIAP2L1, BAP1, BHLHA15, C1orf159, C8orf33, C8orf58, CACNG6, CAMK2G, CAMK2N1, CCDC110, CCDC112, CCDC92, CD209, CDC42EP5, CFAP410, CFAP90, CHRD, CORO1C, CPLX1, CRLF2, CST3, CTCFL, CYGB, DCAF15, DCHS1, DEF8, DHRSX, DIRAS1, DMC1, DNMT3L, DOP1B, ECI2, EDF1, ENTPD8, EOLA1, EZR, FAH, FGFR4, FIGNL2, FN3K, FUOM, GAREM2, GPR137B, GRTP1, GSDMA, HSPG2, IGLON5, IGSF8, IMPA2, INTS11, ITIH5, KCNQ2, KIF13B, KLHL21, KLK4, KLK7, KRTAP4-16, LARP4B, LMF2, LMTK1, LOC102723971, LOC122455342, LRRC4B, MACF1, MAP2K2, MAZ, MED16, MEGF6, MIB2, MMGT1, MRPL23, MRPL41, MSRB2, NECTIN2, NFATC1, NMT2, NPHS1, PABPC1L2B, PANX2, PAOX, PCBP3, PER3, PGGHG, PHF23, PITPNA, PIWIL1, PKDCC, PLEKHG4B, PLEKHM2, PLPP2, PNMA6E, PNMT, POFUT2, PRAME, PRDM15, PRG3, PRKAR1B, PTPRH, PTPRN2, R3HDM4, RAD21L1, RNF213, RPH3AL, RUNX1, SCYL1, SF3A2, SIK1, SLC12A7, SLC22A31, SLC66A3, SLC75A1, SMIM1, SRPK3, SSBP2, STX1B, SUN1, TAF4, TESMIN, TMEM121, TMEM276, TNFRSF18, TNIP2, TPGS1, TRABD, TRABD2B, TRIM17, TTLL12, TTLL8, TXNL4A, ULK1, USP12, VCX3A, VCX3B, VCY, VCY1B, ZBTB24, ZFP41, ZNF467, ZNF784, ZNF787, ZXDC
Column: 12864_2026_13154_MOESM3_ESM.xlsx-Homo_sapiens-1st_Gene_db_ID

Genes (143): AGPAT3, ARRDC1, ASMTL, ASPG, BAIAP2L1, BAP1, BHLHA15, C1orf159, C8orf33, C8orf58, CACNG6, CAMK2G, CAMK2N1, CCDC110, CCDC112, CCDC92, CD209, CDC42EP5, CFAP410, CFAP90, CHRD, CORO1C, CPLX1, CRLF2, CST3, CTCFL, CYGB, DCAF15, DCHS1, DEF8, DHRSX, DIRAS1, DMC1, DNMT3L, DOP1B, ECI2, EDF1, ENTPD8, EOLA1, EZR, FAH, FGFR4, FIGNL2, FN3K, FUOM, GAREM2, GPR137B, GRTP1, GSDMA, HSPG2, IGLON5, IGSF8, IMPA2, INTS11, ITIH5, KCNQ2, KIF13B, KLHL21, KLK4, KLK7, KRTAP4-16, LARP4B, LMF2, LMTK1, LRRC4B, MACF1, MAP2K2, MAZ, MED16, MEGF6, MIB2, MMGT1, MRPL23, MRPL41, MSRB2, NECTIN2, NFATC1, NMT2, NPHS1, PABPC1L2B, PANX2, PAOX, PCBP3, PER3, PGGHG, PHF23, PITPNA, PIWIL1, PKDCC, PLEKHG4B, PLEKHM2, PLPP2, PNMA6E, PNMT, POFUT2, PRAME, PRDM15, PRG3, PRKAR1B, PTPRH, PTPRN2, R3HDM4, RAD21L1, RNF213, RPH3AL, RUNX1, SCYL1, SF3A2, SIK1, SLC12A7, SLC22A31, SLC66A3, SLC75A1, SMIM1, SRPK3, SSBP2, STX1B, SUN1, TAF4, TESMIN, TMEM121, TMEM276, TNFRSF18, TNIP2, TPGS1, TRABD, TRABD2B, TRIM17, TTLL12, TTLL8, TXNL4A, ULK1, USP12, VCX3A, VCX3B, VCY, VCY1B, ZBTB24, ZFP41, ZNF467, ZNF784, ZNF787, ZXDC
Column: 12864_2026_13154_MOESM3_ESM.xlsx-Homo_sapiens-1st_Gene_Name

Paper: PMC13556083
